Gene lists read by software from the paper's tables and supplementary files (Rummagene). Names were converted to human gene symbols, whatever the organism studied; row order is not kept.

Genes (17): ADAMTS2, ADAMTS3, CD177, CYP19A1, GLDN, GPR42, MMP8, NECAB1, NR2E1, OLAH, OLFM4, PCOLCE2, PCSK9, SLC51A, TMT1B, TREML4, ZDHHC19
Column: DataSheet_1.docx-0-Upregulated
Caption: based on the fraction of variation they describe. PCA of the ICU samples ( **Figure S1A**)  Click here for additional data file

Genes (14): AKAP12, CACNG6, CPA3, DGKK, DSC1, ENPP3, FCER1A, FCGBP, HDC, LRRN3, MS4A2, NOG, SLC4A10, UTS2
Column: DataSheet_1.docx-0-Downregulated
Caption: based on the fraction of variation they describe. PCA of the ICU samples ( **Figure S1A**)  Click here for additional data file

Genes (49): ADAP2, ADGRE2, AK5, ARHGAP27, ATP11A, BCKDK, BPI, C1GALT1C1, C3orf18, CACNA2D2, CD274, DPH7, DPP4, DPYD, F5, F8, GZMK, HEMK1, HLA-DRA, HPSE, ICAM1, ICAM5, IGF1, IL10RB, LTF, LZTFL1, MLKL, MMP1, MUC1, NAMPT, NFKB1, NR1H2, PCSK9, PLSCR1, PRL, PRTN3, PYGM, RNF135, RPL6, SDC1, SLC28A3, SLC2A5, SLFN12L, TBC1D32, TGM2, THBS3, TIMP2, TLR5, TYK2
Column: DataSheet_1.docx-1-Gene
Caption: based on the fraction of variation they describe. PCA of the ICU samples ( **Figure S1A**)  Click here for additional data file

Paper: PMC10562687
